Source: Rummagene, which extracts columns of genes from supplementary tables. Genes are given as human symbols even where the study used another organism, and not in the table's order.

Genes (5): F7 F2 F5 F3 ATP5PF
Column: 11103_2012_Article_9890.nxml--Sample; 11103_2012_Article_9890.nxml--Isotigs
Caption: set as ≤1e − 5 for BlastX and ≤1e − 10 for BlastN (Table **2**)  Search results from public non-redundant databasenr-BLASTF1F2F3F4F5F6F7

Paper: PMC3313043
